Paper: PMC13545465
Gene lists read by software from the paper's tables and supplementary files (Rummagene). Names were converted to human gene symbols, whatever the organism studied; row order is not kept.

Column: v1.xml-Table_2-Indicators
Genes (6): PTPRC, CD19, CD4, CD40LG, CXCR5, CD27
